Paper: PMC12061063
Source: Rummagene, which extracts columns of genes from supplementary tables. Genes are given as human symbols even where the study used another organism, and not in the table's order.

Column: iovs-66-5-14.nxml-Table_2-Chemokine
Genes (6): CCL20 CCL3 CXCL10 CCL4 CCL2 CXCL8

Column: iovs-66-5-14.nxml-Table_2-Chemokine_Receptor
Genes (6): CXCR3 CCR6 CCR2 CX3CR1 CCR5 CXCR2

Column: iovs-66-5-14_s003.pdf-0-Surface_marker
Genes (10): CD14 CCR6 CCR5 CXCR2 CX3CR1 CCR1 CXCR3 CCR2 CD4 CD8A
